Source: Rummagene, which extracts columns of genes from supplementary tables. Genes are given as human symbols even where the study used another organism, and not in the table's order.

Genes (10): CBY1 CCNQ DGKQ DHRS7B GATD1 GEMIN2 MRPL14 NADK SNRK THBS2
Column: grsb-7-2013-139.nxml--Gene_symbol
Caption: promoter regions. The comprehensive list of 2,470 NRF1 target genes is shown in Supplementary **Table 1**  Top 10 ChIP-Seq-based NRF1 target genesTHBS2DHRS7BGEMIN2NADKFAM58AMRPL14PDDC1SNRKDGKQCBY1

Paper: PMC3825669
